Paper: PMC12517104
Gene lists read by software from the paper's tables and supplementary files (Rummagene). Names were converted to human gene symbols, whatever the organism studied; row order is not kept.

Column: mmc1.xlsx-Supplementary_Table_2-Supplementary_Table_2_Differential_gene_expression_analysis_of_transcriptome_data_between_metastatic_Pm_and_non-metastatic_Pn_primary_tumours_in_ECCC
Genes (435): ABCA13, ACAP1, ACP3, ADGRG5, ADGRG6, ADGRL2, ADSS1, AKR1B15, ALDH1A3, ALOX5AP, ANKRD22, ANXA4, AOC1, APOL3, AREG, ARHGAP40, ARHGEF28, ARRDC5, ASB2, ASPG, ATP2A3, ATP2B2, ATP2C2, ATP6V1B1, ATP8A1, B3GNT7, B4GALNT2, BATF, BCL11B, BICC1, BLK, BMP3, BMP7, C11orf21, C16orf54, C2CD4A, C5, C6orf141, CA12, CACNG4, CALHM6, CAPN13, CAPN14, CARD14, CCDC88B, CCL2, CCL22, CCL3, CCL4, CCL4L1, CCL4L2, CCL5, CCNO, CCR2, CCR4, CCR5, CD19, CD1C, CD2, CD209, CD244, CD247, CD27, CD38, CD3D, CD3E, CD3G, CD44, CD48, CD5, CD6, CD69, CD7, CD74, CD79A, CD8A, CD8B, CD96, CDH1, CECR2, CEP44, CFAP20DC, CFAP221, CFTR, CGN, CHP2, CHRNE, CHST2, CLDN3, CLDND2, CLEC10A, CLPSL1, CNFN, COL17A1, COL23A1, COL4A3, COL4A4, CORO1A, CP, CR2, CRTAM, CRYAB, CST7, CTHRC1, CTLA4, CWH43, CXCL10, CXCL13, CXCL14, CXCL2, CXCL9, CXCR3, CXCR6, CYP2C9, DCDC2, DEGS1, DIRAS2, DLX6, DNAJC6, DNER, DTHD1, DUSP2, EEF1A2, EFNA1, EFNA5, EGFL6, EGR3, ENPP5, EOMES, EPHA10, ERBB3, ERBB4, ERICH2, ERP27, ERRFI1, ESRRG, ETV7, EVI2B, EVPL, FADS2, FAM110C, FAM181B, FASLG, FCMR, FCRL1, FCRL2, FCRL3, FERMT1, FGD2, FGFR3, FHL5, FOLR1, FOLR3, FOXB1, FOXJ1, FREM2, FRZB, FSBP, FUT2, FXYD3, GABRQ, GALNT14, GATA6, GBP4, GFI1, GGTLC3, GIMAP5, GJB1, GJB6, GNB3, GPR143, GPR15LG, GPR171, GPR174, GPRC5B, GPRIN2, GPX3, GRAP2, GRB14, GREB1L, GRHL2, GSC, GZMA, GZMB, GZMH, GZMK, GZMM, H1-1, H2AC15, HCST, HGD, HLA-DOA, HNF1B, HOXB3, HOXB5, HOXB6, HOXB7, HOXB8, HOXB9, HPN, HS3ST6, ICOS, IFNG, IGFBP1, IGSF3, IKZF1, IKZF3, IL10RA, IL12RB1, IL21R, IL2RB, IL2RG, IL6, IL7R, ILDR1, IRF4, IRF8, IRX3, IRX5, IRX6, ITGAL, ITK, JPH3, KCNA3, KIF1A, KLHDC7A, KLK6, KLK8, KLRC4, KLRC4-KLRK1, KLRG1, KLRK1, L1CAM, LAG3, LAMA1, LAT, LAX1, LBP, LCK, LCP1, LDLRAD1, LGALS2, LGALS7, LMO3, LOC102724197, LPAR3, LPXN, LRRC31, LRRC41, LST1, LY6D, LYG1, LYPD3, LYZ, MAB21L3, MAB21L4, MAL, MAOB, MAP1LC3C, MAP3K15, MAP7D2, MCOLN2, MECOM, MEST, MMEL1, MMP9, MOGAT1, MS4A1, MSLN, MTMR7, MYH14, MYO3B, MYT1, NALF1, NCR1, NECTIN4, NELL2, NFATC2, NFE2, NFIB, NKG7, NLGN4X, NME2, NMU, NPAS4, NR1H4, NR4A1, NR4A2, NR4A3, OLIG3, OPN5, OR52H1, OR52N1, OR52N5, P2RX1, P2RX5, P2RY10, P2RY13, PALM3, PARP15, PAX5, PCSK6, PDE3B, PHYHIPL, PITX2, PKDCC, PKHD1, PLA2G2D, PLA2G7, PLAAT1, PLAAT4, PNKD, POTEF, POU2AF1, PPP1R16B, PRAME, PRF1, PRICKLE1, PRR15, PRSS22, PSTPIP1, PTK6, PTPN22, PTPN7, PTPRC, PYHIN1, PYY, RAB39A, RAB42, RAC2, RAMP1, RASAL3, RASD1, RBP4, RBP5, RBPMS2, RDH10, RGS1, RHOH, RIMKLB, RIN1, RNF144B, RNF182, RORC, RTN4R, RUNX3, S1PR3, S1PR4, SACK1B, SCCPDH, SCD5, SCIN, SCML4, SCNN1A, SDK2, SH2D1A, SIRPG, SIT1, SLA, SLA2, SLAMF1, SLAMF6, SLAMF7, SLC28A2, SLC2A1, SLC38A4, SLC44A4, SLC45A4, SLC6A12, SLC7A2, SLC9A2, SLC9A4, SLFN12L, SLIT2, SMKR1, SPAG17, SPIB, SPN, SQLE, SST, SSTR1, STUM, SULT1C2, SULT4A1, SYCE1L, SYT17, TBC1D10C, TBX21, TCL1A, TENT5C, TFAP2A, TFCP2L1, TGFBR3L, TGM5, THEMIS, TIGIT, TLR10, TLX3, TMC5, TMC8, TMEM101, TMEM184A, TMEM240, TMEM37, TMPRSS4, TNFRSF17, TNFRSF9, TNFSF14, TNIP3, TNNI3, TRAF1, TRAF3IP3, TRIM29, TRIM74, TSPAN12, TSPAN32, UBASH3A, UGT1A1, UGT1A3, UGT1A4, UGT1A6, UPK3BL1, VAMP5, VCAN, VNN1, VPREB3, VTCN1, VWCE, WNT7A, ZAP70, ZBP1, ZBTB32, ZC3H12D, ZNF114, ZNF831

Column: mmc1.xlsx-Supplementary_Table_5-Supplementary_Table_5_Motif_analysis_of_hypermethylated_differentially_methylated_regions_between_Pm_and_Pn_tumours_in_the_ECCC_sequencing_cohort
Genes (137): ASCL1, ATF3, ATOH1, BATF, BHLHA15, BHLHE40, BHLHE41, BMAL1, CDX2, CDX4, CLOCK, DUX4, EBF1, EBF2, EGR1, EGR2, EHF, ELF1, ELF3, ELF4, ELF5, ELK1, ELK4, EN1, EPAS1, ERG, ESRRB, ETS1, ETV1, ETV2, ETV4, FLI1, FOS, FOSL1, FOSL2, FOXA1, FOXA2, FOXF1, FOXK1, FOXK2, FOXL2, FOXM1, FOXO1, FOXO3, FOXP1, GABPA, GATA1, GATA2, GATA3, GATA4, GATA6, GFI1B, GLI2, GLI3, HAND2, HOXA1, HOXA11, HOXA13, HOXA2, HOXA9, HOXB13, HOXB4, HOXC9, HOXD10, HOXD11, HOXD12, HOXD13, IRF1, IRF2, IRF3, IRF4, IRF8, JUNB, KLF10, KLF14, LEF1, LHX1, LHX2, LHX3, LHX9, MAFA, MAFF, MAX, MEF2A, MEF2B, MEF2C, MEF2D, MEIS1, MNT, MYBL2, MYF5, MYOD1, MYOG, NEUROD1, NEUROG2, NF1, NPAS4, NR2F6, NR5A2, OLIG2, PAX7, PAX8, PBX2, PDX1, PRDM1, PTF1A, REPIN1, RFX1, RFX6, RORC, RUNX1, RUNX2, SMAD2, SMAD3, SMAD4, SP5, SPDEF, SPI1, SREBF2, STAT4, STAT6, TCF12, TCF21, TCF3, TCF4, TCF7, TGIF1, TGIF2, TRPS1, TWIST2, USF1, USF2, WT1, ZBTB18, ZNF263, ZNF341, ZSCAN22

Column: mmc1.xlsx-Supplementary_Table_6-Supplementary_Table_6_Spearman_correlation_of_methylation_and_expression_in_downregulated_genes_with_promoter_hypermethylation_in_Pm_tumours
Genes (43): APOL3, ASB2, C16orf54, CCL4, CD247, CD3D, CD3E, CD5, CD6, CD7, CD79A, CORO1A, EOMES, ICOS, IL12RB1, IL21R, IL2RB, ITGAL, LAG3, LCK, LST1, NKG7, PARP15, PKDCC, POU2AF1, PRF1, PSTPIP1, PTPN7, RAMP1, RASAL3, RHOH, RUNX3, SIT1, SLA, TBC1D10C, TBX21, TIGIT, TMC8, TRAF1, TRAF3IP3, VAMP5, ZAP70, ZBP1
